Paper: PMC6100502
Gene lists read by software from the paper's tables and supplementary files (Rummagene). Names were converted to human gene symbols, whatever the organism studied; row order is not kept.

Column: molecules-23-01142.nxml--Cat
Genes (6): C4A, C7, C3, C5, C6, C2
